Source: Rummagene, which extracts columns of genes from supplementary tables. Genes are given as human symbols even where the study used another organism, and not in the table's order.

Genes (7): CD276 CEACAM5 ERBB2 IL3RA MET SLC34A2 TACSTD2
Column: cancers-15-01845.nxml--Target
Caption: and a selection of ADCs that are in late-stage clinical development are shown in **Table 2**  Selected Novel ADCs in Late-Stage Clinical DevelopmentHER2CEACAM5NaPi2bc-MetROR-1TROP2TROP-2CD123B7-H3

Paper: PMC10046624
